Source: Rummagene, which extracts columns of genes from supplementary tables. Genes are given as human symbols even where the study used another organism, and not in the table's order.

Genes (14): HNF4A, KLF11, KCNJ11, APPL1, HNF1A, INS, HNF1B, NEUROD1, GCK, BLK, CEL, PAX4, PDX1, ABCC8
Column: ijms-26-08110.nxml-Table_1-MODY_Type

Genes (13): KLF11, NEUROD1, HNF1B, ABCC8, HNF1A, APPL1, INS, CEL, PAX4, BLK, KCNJ11, GCK, PDX1
Column: ijms-26-08110.nxml-Table_1-Gene

Paper: PMC12386424
